Paper: PMC5802686
Source: Rummagene, which extracts columns of genes from supplementary tables. Genes are given as human symbols even where the study used another organism, and not in the table's order.

Column: 41408_2017_5_MOESM2_ESM.xlsx-gene_list_of_G2M-Unnamed_0
Caption: To investigate the molecular mechanisms underlying the oncogenic activity of NR4A**1**  Supplementary Table 1
Genes (72): KATNA1 SYNCRIP SNRPD1 PRC1 HOXC10 POLA2 NDC80 CUL5 MAP3K20 RBM14 RAD23B TLE3 EZH2 PURA RPA2 ARID4A KIF5B HMGN2 TGFB1 CDC45 DTYMK CBX1 NUP98 CDK4 DDX39A AURKB SMC1A ATRX E2F4 ESPL1 PRMT5 CDC27 HIF1A RAD54L CUL3 FOXN3 MTF2 BCL3 ORC5 CKS1B GINS2 PAFAH1B1 CCNB2 G3BP1 MYBL2 SLC12A2 BARD1 ODC1 SRSF10 SS18 TRAIP SMARCC1 TOP2A H2AZ2 KIF22 CDC6 INCENP SMAD3 STIL BIRC5 LBR H2AZ1 SUV39H1 KIF20B AMD1 HMGB3 E2F1 STMN1 PLK1 BUB3 MAPK14 RAD21

Column: 41408_2017_5_MOESM2_ESM.xlsx-gene_list_of_PI3K_AKT-Unnamed_0
Caption: To investigate the molecular mechanisms underlying the oncogenic activity of NR4A**1**  Supplementary Table 1
Genes (45): PTPN11 GSK3B PIKFYVE SLC2A1 NCK1 CAB39 DDIT3 MAPK1 CLTC ACACA MAP2K6 RALB ATF1 PPP1CA PIN1 CFL1 PRKCB PLCB1 DAPP1 PTEN ACTR2 PRKAR2A E2F1 CDK2 MAPK9 CDK4 HSP90B1 PDK1 GRB2 MKNK2 ECSIT MAP3K7 MAPK10 DUSP3 RPTOR PRKAG1 HRAS IRAK4 ARF1 NFKBIB RPS6KA3 CAB39L THEM4 AP2M1 EIF4E
